Paper: PMC6908484
Source: Rummagene, which extracts columns of genes from supplementary tables. Genes are given as human symbols even where the study used another organism, and not in the table's order.

Column: fphar-10-01393.nxml--Unnamed_3
Caption: and augmented oxidative stress and proteinuria in diabetic mice (Siddiqi et al., 2016) ( **Table 2**)  Histone methyltransferase inhibition in kidney diseasesEZH2G9aSUV39H1SET7/9DOT1LSMYD2
Genes (12): DOT1L KMT5A PRDM2 PRMT1 PRMT3 PRMT5 PRMT7 SETD2 SETD7 SMYD2 SUV39H1 SUV39H2

Column: fphar-10-01393.nxml--KMTs
Caption: and augmented oxidative stress and proteinuria in diabetic mice (Siddiqi et al., 2016) ( **Table 2**)  Histone methyltransferase inhibition in kidney diseasesEZH2G9aSUV39H1SET7/9DOT1LSMYD2
Genes (5): DOT1L EZH2 SETD7 SMYD2 SUV39H1
